Paper: PMC10899210 (part 20 of 25)
Source: Rummagene, which extracts columns of genes from supplementary tables. Genes are given as human symbols even where the study used another organism, and not in the table's order.

Column: 41537_2024_439_MOESM2_ESM.xlsx-Supplementary_Data_File_S8-Unnamed_1631
Genes (25): ALPL, CRTAC1, CRYGD, CSRP2, DUSP4, HBM, HDAC11, IFIT5, MGAT5, PAX6, PMEPA1, PPP1R26, RAVER1, RBPJ, RGCC, RPS15A, SERPINB6, SMIM15, SPHK2, TIMM29, TMTC1, TRIM27, TSPAN11, VPS11, YEATS2

Column: 41537_2024_439_MOESM2_ESM.xlsx-Supplementary_Data_File_S8-Unnamed_1633
Genes (24): AAR2, BORCS8, CAP2, CFH, COL4A1, HID1, LAMB2, NKAIN2, PCGF2, PIDD1, PLAU, PRXL2B, RAB3C, RFX4, RNF146, RPL10A, RXRA, SPON1, SPOUT1, TAF7, TCF20, UMAD1, ZFYVE9, ZNF25

Column: 41537_2024_439_MOESM2_ESM.xlsx-Supplementary_Data_File_S8-Unnamed_1634
Genes (24): CANX, CRYGD, FABP6, GAL3ST3, KANSL1, KANSL3, LDLRAD4, LENG1, MAP4K2, MICU2, NOVA2, NXPH4, PACC1, PBDC1, PPP2R2D, RALYL, RPP25L, RPS8, SORL1, SVBP, TAF12, TMEM65, TSSK3, UAP1L1

Column: 41537_2024_439_MOESM2_ESM.xlsx-Supplementary_Data_File_S8-Unnamed_1635
Genes (28): ARC, BRINP3, CD48, CDK20, CMBL, CNOT9, DCLK1, EEF1AKMT1, ELOA, FKBP10, HIPK1, INTS11, KMT2C, MTCL1, MTUS1, NADK2, NTNG2, OVOL2, PARVA, PCYT1B, PGAP4, PRICKLE2, RGL1, RHOU, RIPOR2, RITA1, RPS4X, YEATS2

Column: 41537_2024_439_MOESM2_ESM.xlsx-Supplementary_Data_File_S8-Unnamed_1636
Genes (24): APC, BGN, COA7, CTTNBP2NL, DIRAS2, ENAH, FRZB, GATD1, LMBR1L, LRRC23, MYO1C, PEBP4, PIGM, POU6F1, PRKCD, PTPRM, PTPRT, RPS3A, RXRA, SLC16A2, SVBP, SVIL, VIPAS39, WDR83

Column: 41537_2024_439_MOESM2_ESM.xlsx-Supplementary_Data_File_S8-Unnamed_1637
Genes (27): ADAM23, ATG16L1, ATL1, C3orf70, CCNP, CDC37, CDCA2, CHL1, CHRD, COA7, COL1A2, COQ8B, DMAC1, HACD2, KANSL3, KNOP1, MCF2L, MTREX, PPP2R2D, PRELID3B, PTPRF, RITA1, RPS23, SC5D, TCF20, ZNF106, ZNF213

Column: 41537_2024_439_MOESM2_ESM.xlsx-Supplementary_Data_File_S8-Unnamed_1638
Genes (30): AKAP6, AMOTL2, ARL4C, BGN, CCDC88C, CDH1, CRACDL, DOCK4, FAAP20, ICE1, MCUR1, MIEF1, PDE9A, PHRF1, PIK3R3, PLPPR5, PRUNE1, RCE1, RFTN2, RGMB, RNF14, RPL6, SEMA4F, SGO2, SLC12A9, SLC4A4, ST8SIA3, ZC3H12A, ZFYVE16, ZPR1

Column: 41537_2024_439_MOESM2_ESM.xlsx-Supplementary_Data_File_S8-Unnamed_1639
Genes (24): ABHD17C, ANKRD35, ASPA, CCNQ, CPNE7, CTNND1, DDX3Y, ENAH, GLS2, LAMP5, MAML1, OXLD1, PAM, PTGFRN, RPL11, SELENOP, SEZ6, SNX7, SRY, TMEM121B, TMEM254, TPGS1, TRIM27, WDR46

Column: 41537_2024_439_MOESM2_ESM.xlsx-Supplementary_Data_File_S8-Unnamed_1641
Genes (25): APCS, BAG5, CDKN1C, DGCR6, FABP3, HES1, HSPB6, KNSTRN, LDLRAD4, LINGO1, MICU2, MS4A1, NOVA2, NTMT1, PTPRK, PWP2, RAPGEFL1, RPS24, RXRA, SLC46A1, SYT4, TENM4, TMEM240, TRIM27, TRIM32

Column: 41537_2024_439_MOESM2_ESM.xlsx-Supplementary_Data_File_S8-Unnamed_1643
Genes (25): AKT2, BTRC, CCND1, CRYGS, EBF4, GRP, HERC2, LMBR1L, LRRC3B, MINDY3, PHF21B, PIP4P2, PLCD1, RAD54L2, RECQL4, RIOX1, RPL24, SLC16A9, SLC38A3, TLN2, TLNRD1, TMA7, VPS11, ZBTB22, ZPR1

Column: 41537_2024_439_MOESM2_ESM.xlsx-Supplementary_Data_File_S8-Unnamed_1644
Genes (22): AXIN1, CPTP, DCAF1, DTX4, ENAH, FGF2, ICAM1, KAZN, KIZ, PCDH8, PCYOX1L, PDLIM4, RNF24, RPL35A, SLC30A1, SLC39A10, SNRNP48, SPNS2, TEAD1, TIMM10B, TMEM132B, ZMIZ1

Column: 41537_2024_439_MOESM2_ESM.xlsx-Supplementary_Data_File_S8-Unnamed_1645
Genes (22): BCAR1, BRICD5, CBARP, CXCL10, DESI1, DNPH1, FOCAD, GFRA1, GRAMD1B, HLA-DMA, MTREX, NADK2, NOVA1, PDZK1, PNMA8B, PRKCD, RPS6, SERPINE1, SLCO5A1, SOX9, TFE3, TSPYL5

Column: 41537_2024_439_MOESM2_ESM.xlsx-Supplementary_Data_File_S8-Unnamed_1647
Genes (22): ABLIM3, ADORA1, ALPL, AP3B2, ATL1, COLGALT1, GPRASP2, HID1, HSPA1L, IFNG, IL12A, KCNK4, MTREX, NEUROD4, PAGR1, PIK3C2B, PRICKLE4, RFX5, RIT2, RLIG1, RPS29, ZNF703

Column: 41537_2024_439_MOESM2_ESM.xlsx-Supplementary_Data_File_S8-Unnamed_1648
Genes (25): ATAD5, BRICD5, CA14, CALD1, CEP170B, CIDEB, DNM3, HSD17B1, KANSL1, MEX3B, MYH14, MYORG, NFIC, P2RY12, PDE4B, PRELID3B, PRNP, RPL18A, S100A6, SNCAIP, TCAF1, TECPR2, TMEM263, TMEM47, ZNF365

Column: 41537_2024_439_MOESM2_ESM.xlsx-Supplementary_Data_File_S8-Unnamed_1649
Genes (22): ADPGK, ALKBH4, ARHGAP35, ASAP2, ATF6, B3GALT2, C1orf21, C2CD5, CCL7, CMTR1, EVC, HID1, LDLRAD3, LRRC20, MRGBP, PDGFC, RPH3A, RPL19, SGCE, SLC7A11, SPARC, WDR11

Column: 41537_2024_439_MOESM2_ESM.xlsx-Supplementary_Data_File_S8-Unnamed_1650
Genes (31): ACKR1, ANAPC15, APOLD1, B3GAT2, BCL3, BMI1, CLEC3B, CLEC7A, DLG5, DMC1, GARNL3, GUF1, H2AC8, HACD2, HECTD4, HMGXB3, KLHL42, PLAT, PRR11, RAB11FIP5, RHNO1, RPS11, SCG2, SELENOI, SLC52A2, SMIM7, SMKR1, SPIRE1, TREH, UNC5A, ZNF670

Column: 41537_2024_439_MOESM2_ESM.xlsx-Supplementary_Data_File_S8-Unnamed_1652
Genes (26): ADGRA3, BCL2L11, BMP1, BRINP2, BST2, C7, CCN2, EPCAM, FAM234B, GLIS2, HGF, HIPK4, JADE2, KAZN, NELFA, PLCL1, PPM1H, PRICKLE4, RPL18, SEC14L2, TMEM150C, TMEM250, TRO, WBP1L, YPEL4, ZNF462

Column: 41537_2024_439_MOESM2_ESM.xlsx-Supplementary_Data_File_S8-Unnamed_1653
Genes (23): ABTB2, ADGRA3, ATAT1, BABAM2, BECN1, CPNE6, DDX3Y, DIP2C, IDNK, JAK1, LIPE, LNX1, MXD3, PCYOX1L, RGMB, RMDN3, RPS19, S100A9, SGCE, SPAST, TTC28, WFDC1, ZPR1

Column: 41537_2024_439_MOESM2_ESM.xlsx-Supplementary_Data_File_S8-Unnamed_1654
Genes (25): AGFG2, AKAP6, APH1B, BCAR1, CDK7, EPHA4, FSCN3, GJB1, H2BC12, HIGD1B, KMT5A, KNG1, NDOR1, NFE2L1, NFKB1, PDGFRA, PDK3, RCE1, RPS16, SDHAF4, SMIM14, STX6, SZRD1, TMEM268, WBP1L

Column: 41537_2024_439_MOESM2_ESM.xlsx-Supplementary_Data_File_S8-Unnamed_1655
Genes (26): AMOTL2, ARHGEF6, CADPS, CCNQ, CIB2, FGF3, FUS, INTS14, KCNIP1, MCRIP2, MEX3D, MFAP3L, MOAP1, MTREX, NPIPA1, PIP4P1, PLXNB3, RASGRP2, RPL8, SCUBE1, SERPINF2, SGF29, SPIRE1, ST3GAL5, TEFM, ZNF703

Column: 41537_2024_439_MOESM2_ESM.xlsx-Supplementary_Data_File_S8-Unnamed_1656
Genes (27): ACTR6, ADCY2, ALDH7A1, AMOT, CACNA1H, CDC45, CIB2, CSRP2, CXCL16, DCHS1, DENND2A, DNM3, FSCN3, KAT5, NDP, NFKB2, PDZRN3, PLA2G4C, PPP4R3B, PYGO1, RITA1, RPL13A, SLC68A1, SLC6A12, SPNS2, SUCO, TBPL1

Column: 41537_2024_439_MOESM2_ESM.xlsx-Supplementary_Data_File_S8-Unnamed_1657
Genes (29): ARHGAP4, ATG101, BAX, CDH10, CMTR1, CYP4V2, DCPH1, ELOVL6, F2RL1, FCHO1, FGD3, FNDC10, GPR39, GSTM5, HIF3A, HOPX, MARK1, MRAP2, MRNIP, PAK6, PLGRKT, PRSS3, PSMA5, RNF31, RPS3, SELENOI, SPIRE1, TSPAN2, WDR46

Column: 41537_2024_439_MOESM2_ESM.xlsx-Supplementary_Data_File_S8-Unnamed_1658
Genes (26): AAK1, ACY3, AREL1, ARHGAP26, ATP5MC1, CD276, CFAP36, CPB2, ERO1A, FAM13C, FOXO6, GALNT18, IFT22, MAP2K7, NRG1, PWWP2B, RPL28, SNX10, SYNJ1, SZRD1, TMEM125, TMEM250, TTYH2, TULP4, VASH2, WSCD2

Column: 41537_2024_439_MOESM2_ESM.xlsx-Supplementary_Data_File_S8-Unnamed_1659
Genes (24): AAK1, AAR2, CADM1, DCN, DEK, DNAJC18, EXOC6B, FAAP20, HDHD5, IER3, KLHDC9, MTREX, NIFK, NUDT10, PAM, PGM2L1, RAB21, RFTN2, RHNO1, RPLP1, RTCA, SNAPC4, STON2, ZNF540

Column: 41537_2024_439_MOESM2_ESM.xlsx-Supplementary_Data_File_S8-Unnamed_1660
Genes (28): BUB1B, CCSAP, CDC6, CEP170B, CSF1, CTTNBP2, DDX25, DSTYK, EFNA1, FBXL7, FRZB, GPC4, GTF3C3, HSPB6, IL19, KPNA5, MCAM, MERTK, NECTIN2, P2RY11, PBDC1, PPP1R35, PRUNE2, PTPRU, RPL32, TFAP2A, VPS9D1, ZNF213

Column: 41537_2024_439_MOESM2_ESM.xlsx-Supplementary_Data_File_S8-Unnamed_1661
Genes (23): ALDH7A1, BRINP3, CAPN5, CEP170, FBLN1, FBN2, FIBIN, KIF3A, MACROD1, NTN4, PIK3R3, REPS2, RPS18, RTL8B, SERPING1, SLC24A3, SPEF1, TAGLN, TFIP11, TRIM17, VWF, WDR7, ZCCHC3

Column: 41537_2024_439_MOESM2_ESM.xlsx-Supplementary_Data_File_S8-Unnamed_1662
Genes (24): BCL6, BORCS8, CCDC136, CMBL, CTPS1, FOCAD, IFT22, KIZ, KNL1, LDB2, LGALS1, MON1A, NGF, NKAPD1, PCNT, POC1A, PRPF39, RAB29, RETSAT, RPS14, RTL5, SLC1A2, WDR54, WNK2

Column: 41537_2024_439_MOESM2_ESM.xlsx-Supplementary_Data_File_S8-Unnamed_1663
Genes (23): AGFG2, CACFD1, CIB2, CLEC11A, FGF17, GABRB3, HDAC11, KCNH8, LPCAT1, MAGI1, MYH14, NXPH3, PCGF2, PKMYT1, PRODH, RAMP2, RPSA, RUNX1, RUVBL1, SGK1, TEAD1, TIMM10B, WNK2

Column: 41537_2024_439_MOESM2_ESM.xlsx-Supplementary_Data_File_S8-Unnamed_1665
Genes (23): CACNB1, CASP1, COL4A1, EEIG2, EMC8, FAAP20, HES1, KCNMA1, LONRF2, LRP8, PALD1, PASK, PDE4B, PKNOX1, PLXNA4, PODXL, POLR1H, PROX1, RPP25L, SEC61B, SLCO1C1, STAT4, STUM

Column: 41537_2024_439_MOESM2_ESM.xlsx-Supplementary_Data_File_S8-Unnamed_1667
Genes (26): ASAP2, CARD19, CARM1, CCNF, CDKL2, CFAP73, CTSL, GPC5, GPR137C, KCTD17, KRT14, LASP1NB, LDB2, LYSET, PPP1R26, RABL2A, RHNO1, RPLP2, S1PR5, SAMD14, SDHAF4, SLC7A11, TRAF3, TSEN34, TSPAN11, VTN

Column: 41537_2024_439_MOESM2_ESM.xlsx-Supplementary_Data_File_S8-Unnamed_1668
Genes (23): ADCY5, ATAD3B, C11orf96, CGNL1, DLG3, ERBIN, FOXS1, HID1, HP, KANSL1, LRP2, MFSD2A, NALCN, NFIB, NOP9, PPP1R13B, PPP2R2D, RBSN, RPS2, SELENOI, SEMA6C, SLC16A9, SS18L1

Column: 41537_2024_439_MOESM2_ESM.xlsx-Supplementary_Data_File_S8-Unnamed_1669
Genes (23): AMDHD2, BCAT1, C3orf80, CABLES1, CEP55, EXOC6B, EYA1, FAM110B, GALNT18, GPR17, HIF3A, HSPE1, KCNC1, KMT2A, LRP1B, MIER2, PC, PPM1J, RPL12, SAP30L, SPIRE2, SPR, WNK2

Column: 41537_2024_439_MOESM2_ESM.xlsx-Supplementary_Data_File_S8-Unnamed_1671
Genes (25): ABLIM3, AREL1, ATG101, BEND5, BTG3, ELMOD1, ERBB2, ETNPPL, HBD, KANK1, LAMA1, MTFR1L, NIFK, PIK3R3, PLPPR1, RARB, RLBP1, RPL23A, SELENOP, SEMA3B, SERPINA5, SERTAD1, TMEM235, VPS35L, ZBTB12

Column: 41537_2024_439_MOESM2_ESM.xlsx-Supplementary_Data_File_S8-Unnamed_1672
Genes (25): CABP1, CCDC177, CCDC86, CCDC88A, CDH24, CNOT9, EMC8, EMID1, FAU, FRRS1L, IFT57, KCTD1, LRRN1, MAGI2, MPDZ, NAPEPLD, NUDT10, PARP3, PCNX3, PRELP, RUNX1T1, SERPINB2, SLC52A2, SMIM20, SRGAP1

Column: 41537_2024_439_MOESM2_ESM.xlsx-Supplementary_Data_File_S8-Unnamed_1673
Genes (23): AAK1, ACTA1, AREL1, CPTP, DUSP14, EFNB2, FAM234A, GABRA1, GINM1, HLA-F, LRRC8B, LRWD1, MARK1, OTX1, PLAUR, PLCD1, RPL5, RPS21, RPS6KL1, SDHAF4, TRDN, ZFYVE16, ZNF248

Column: 41537_2024_439_MOESM2_ESM.xlsx-Supplementary_Data_File_S8-Unnamed_1674
Genes (26): ACSL6, ATG101, C10orf62, EEF1A2, EEF1AKMT1, EFCAB14, FAT1, GLT1D1, HNRNPLL, KCNC4, MAGI1, MMP12, ORAI2, PARP3, PBDC1, PLPBP, RCAN2, RILPL1, RPL35, RUNX3, SLC1A1, SMG9, SVBP, WDR91, YAP1, YEATS2

Column: 41537_2024_439_MOESM2_ESM.xlsx-Supplementary_Data_File_S8-Unnamed_1675
Genes (22): APLNR, ARHGEF25, CAMK2N2, EFNB2, FAM217B, FAM234A, FCER1G, FRZB, H3-3A, JAG2, KIAA1549L, LNP1, LNPK, LZTS1, PAK6, PTAFR, RPL36, RYR2, SGTB, SRGAP2B, TMEM231, TRMT9B

Column: 41537_2024_439_MOESM2_ESM.xlsx-Supplementary_Data_File_S8-Unnamed_1676
Genes (22): AHDC1, CALD1, CAPN2, COL26A1, CXCL16, DNAJB5, EPHA3, FOXO6, IKBKB, ISG15, KLF16, MMP28, NID1, PLA2G4C, PPP2R2D, RGS4, RPS9, TMEM231, TMEM278, TMEM86B, TRIQK, ZNF703

Column: 41537_2024_439_MOESM2_ESM.xlsx-Supplementary_Data_File_S8-Unnamed_1677
Genes (25): AHDC1, CA4, CDH24, FUCA1, GALNT18, GATD1, GJC1, ICE1, KRT2, MXD3, NOVA1, OSBPL7, PAX2, PDZD2, PPP1R35, RASA3, RPS15, RPS2, SLC9A5, TCF20, TDRKH, TP53, TPGS1, VWF, WDR83

Column: 41537_2024_439_MOESM2_ESM.xlsx-Supplementary_Data_File_S8-Unnamed_1678
Genes (24): ACSL6, CCN2, CIT, CRACDL, DHRS3, EIF2AK2, FAM110B, FAXC, IDNK, LCP1, LOX, MAFK, NADK2, PER3, PHRF1, PIP4P2, RFLNB, RHBDL3, RIOX1, RPL27A, SLC71A2, SNAPC3, TMEM198, TRMT10C

Column: 41537_2024_439_MOESM2_ESM.xlsx-Supplementary_Data_File_S8-Unnamed_1679
Genes (26): AFAP1L2, ATP5F1C, BACH1, BAIAP3, COLGALT1, CYB5R2, EEF1AKMT1, EEIG2, ELOC, FAM53B, HECTD4, MFSD12, NOP9, PAM, PER3, PIP4P1, PLXNA1, PTPN1, REEP6, RGMB, RMP64, RPL37A, SLC45A1, SORBS2, SPRED1, TRANK1

Column: 41537_2024_439_MOESM2_ESM.xlsx-Supplementary_Data_File_S8-Unnamed_1680
Genes (22): AAR2, ATP5F1A, CAPRIN2, CENPU, COA6, COL3A1, DYRK1B, EPHA3, GUCY1B1, HDHD5, HMGXB3, KCNK2, LMAN2L, MAPK11, NUDT10, PALD1, PAMR1, PDGFB, PHRF1, PRUNE1, RPL38, SH3BGR

Column: 41537_2024_439_MOESM2_ESM.xlsx-Supplementary_Data_File_S8-Unnamed_1681
Genes (25): ADCK5, ALPL, BCAR1, C20orf204, CCDC8, CDH4, COPB1, DDTL, FNDC5, GPR158, GSTP1, LDB2, MOCS1, MPDZ, NFE2L3, NIT2, PPT2, RABL2A, RPS20, TM6SF1, TOX, TTC28, UNC13B, WNK2, ZPR1

Column: 41537_2024_439_MOESM2_ESM.xlsx-Supplementary_Data_File_S8-Unnamed_1682
Genes (26): ADAM11, ATP23, BACH2, CFAP126, COA6, CUL9, DPF1, EFS, FDX2, FGF12, FKBP10, FOCAD, GINM1, HUNK, KCNIP3, KRT10, LDHB, MARK1, OSBPL7, RASAL2, RPS12, SLC71A1, SNX1, TRANK1, USP54, ZNF106

Column: 41537_2024_439_MOESM2_ESM.xlsx-Supplementary_Data_File_S8-Unnamed_1684
Genes (26): ADAMTS1, CDH24, CITED4, CSPG5, CYBA, EBF4, FASN, GALNT13, GPR153, GRB14, GRK3, JAM2, LCN2, MLF1, NTMT1, RITA1, RPS27A, SAP25, SLC30A1, SLC35F6, SOX9, SYT3, TMEM178A, WDR11, ZCCHC12, ZFTA

Column: 41537_2024_439_MOESM2_ESM.xlsx-Supplementary_Data_File_S8-Unnamed_1685
Genes (27): AK4, CCNQ, DNAJC15, ELOA, EPHA4, FAXC, FBXO27, FZD8, GABRG2, GJC1, HIP1, LST1, MICU3, NIFK, NOL4L, PAK5, PCNT, PLOD3, POMK, POPDC1, RNF223, RPL26, S1PR1, SAP30L, SNCA, TRIM32, YEATS2

Column: 41537_2024_439_MOESM2_ESM.xlsx-Supplementary_Data_File_S8-Unnamed_1686
Genes (28): BLOC1S4, BRICD5, CACNB4, CMTR1, CRTAC1, DNAJC18, ELOVL6, FLRT2, HDHD5, INPP5J, KCNS3, MFAP1, MLXIPL, MYRIP, NCK2, NTRK3, PODXL, PYCR1, REPS2, RIMBP2, RPL34, RPS27, RPS6KL1, RUBCN, STXBP6, TM6SF1, ZBED8, ZPR1

Column: 41537_2024_439_MOESM2_ESM.xlsx-Supplementary_Data_File_S8-Unnamed_1687
Genes (27): AGO2, ALKBH4, AREL1, CAPS, CCN1, CCNF, CDK18, DOK2, FGL1, MAOA, MAP4K2, MARF1, MCAM, MXD3, PCDH18, PDAP1, PRKCG, RITA1, RPL31, RTL8B, RXRA, SLC38A3, SLC6A12, SPX, TBC1D2, TLN2, WDR73

Column: 41537_2024_439_MOESM2_ESM.xlsx-Supplementary_Data_File_S8-Unnamed_1688
Genes (28): ACTR6, ADRB1, AFDN, ALKBH6, AREL1, ATG101, CAMK2B, CASP6, COA4, CUL9, DIP2C, ENTREP2, FRRS1L, INKA2, KYAT3, LDB2, MAGEE1, NKAPD1, P2RX7, PIP4P2, RPS10, SERPINB9, SHROOM1, SOX15, TMEM245, UMAD1, VPS39, ZNF423

Column: 41537_2024_439_MOESM2_ESM.xlsx-Supplementary_Data_File_S8-Unnamed_1689
Genes (28): ADPGK, AHDC1, ANK3, AREL1, ARHGAP26, BHLHA15, CACNA2D1, DLG3, DUSP14, E2F1, FAAP20, FHOD3, FN1, FZD7, GAD2, GLT1D1, IQGAP3, KLHL26, MIMS2, MYOM1, PTPN2, RAD51AP1, RAVER1, RPL27, SHISA2, SMIM20, TDRP, TPGS1

Column: 41537_2024_439_MOESM2_ESM.xlsx-Supplementary_Data_File_S8-Unnamed_1690
Genes (25): CNOT9, COA6, COL6A2, CTTNBP2, EPHA3, FANCF, FEN1, FMN2, GATB, H3-3B, HAS3, HNRNPA1, NCBP3, PACC1, PLPBP, PNMT, PTH1R, RASL10A, RPS7, SBNO2, SLC35F6, SNX2, TMEM268, UTP11, WIPF3

Column: 41537_2024_439_MOESM2_ESM.xlsx-Supplementary_Data_File_S8-Unnamed_1691
Genes (27): ABHD17C, ADAMTS10, ANKRD65, CCR7, DLG5, DLGAP1, DNAJB5, FHOD3, GAREM2, HUNK, KCNG1, MAD2L1, PCCB, PER3, PTPRN2, RNF144A, RPS27, SLC2A5, SLC39A10, SLITRK5, SMIM15, SNX10, SNX4, TMEM131L, TREM2, WNT9A, ZNF106

Column: 41537_2024_439_MOESM2_ESM.xlsx-Supplementary_Data_File_S8-Unnamed_1692
Genes (29): ANKRD34B, CCR10, DNPH1, DZIP1, ENAH, ENOX1, FDX2, FJX1, HSD11B1L, LPL, LYPD3, MIEF1, MXD3, NKX6-2, NOP9, NUP58, PCCA, PDGFA, PDGFRB, PPP1R13B, RUBCN, SELENOI, SHISA6, ST18, SUCO, TBPL1, TMED8, TULP4, ZPR1

Column: 41537_2024_439_MOESM2_ESM.xlsx-Supplementary_Data_File_S8-Unnamed_1694
Genes (28): ANGPTL4, ARHGAP39, ASAP3, BAG6, C1orf94, COA7, COL2A1, COL3A1, HDHD5, IDNK, KCTD1, MOCS1, MYO6, MYRF, PCDHGC5, RAB29, SGCE, SLC7A8, SPNS2, TBL3, TLE6, TMEM163, TRAPPC11, UNC5A, VPS11, YEATS2, ZNF106, ZPR1

Column: 41537_2024_439_MOESM2_ESM.xlsx-Supplementary_Data_File_S8-Unnamed_1695
Genes (29): ABHD6, ADPGK, AMOTL2, ARHGEF25, CFH, CLCN1, CYFIP1, FANCF, GGT5, GNG5B, GPC2, KRT18, LDAH, LRTM2, MIMS2, NOA1, OPRL1, PKP3, PYDC1, RBFOX2, RBSN, RILPL2, RITA1, RND3, SOX21, THBD, TIMM29, TLCD3B, UAP1L1

Column: 41537_2024_439_MOESM2_ESM.xlsx-Supplementary_Data_File_S8-Unnamed_1696
Genes (25): AAR2, AK4, BORCS8, C3orf70, DGKD, EFCAB14, FN3K, IGFBP6, LDLR, MAP2K6, NCBP3, NPPB, NTF3, PIK3R3, PRELID3B, SLC25A5, SLC46A1, SPACA6, SPNS2, SREK1, TCF4, TRIM62, VIP, VPS11, ZSWIM7

Column: 41537_2024_439_MOESM2_ESM.xlsx-Supplementary_Data_File_S8-Unnamed_1697
Genes (26): ADHFE1, ARHGEF4, ASB1, BRINP3, CBARP, COL11A2, CORO7, DIP2C, GSTM5, GTF2A1L, LAMC2, MARF1, MIEF1, MTERF2, NEBL, NOA1, PITPNM2, PSMD12, RITA1, RMC1, RMP64, SLC1A1, TLN1, TPGS1, TRO, ZBED11

Column: 41537_2024_439_MOESM2_ESM.xlsx-Supplementary_Data_File_S8-Unnamed_1698
Genes (29): BORCS8, CACNA1B, CBLN4, CENPU, EEF1AKMT1, HDAC11, IARS1, LMO2, LYSET, MAGOHB, MRAP2, MRC2, MT1F, MYCN, MYEF2, NEURL1, NOL4L, NOP9, OLFML3, P2RY2, PCSK9, PER3, RASL10A, SMIM15, TMA7, TMEM263, TNNT1, TTLL1, VIPR1

Column: 41537_2024_439_MOESM2_ESM.xlsx-Supplementary_Data_File_S8-Unnamed_1700
Genes (31): AAR2, ARL4D, C11orf96, CELF6, CENPM, CSPG4, EFCAB14, FN3K, GPER1, GPR39, GSC, HMBS, MALSU1, MFSD12, MT1H, NSMCE3, NUMB, PALLD, PCDHB3, PPP2R2D, PRICKLE4, RASA3, RBP1, RBP2, SLC27A1, SMIM14, TDRP, TLN2, TP73, TULP4, VARS1

Column: 41537_2024_439_MOESM2_ESM.xlsx-Supplementary_Data_File_S8-Unnamed_1701
Genes (25): ADGRL2, AMOTL2, CCDC88A, CFP, CPEB2, CYLD, DNAJC18, ITGB4, KAZN, LAMP5, MAP2K3, MIER2, MINDY1, NAPEPLD, NIPSNAP2, PDPK1, PIP4P1, PYCR1, RPL39L, SLC30A1, TMOD1, TTLL1, WFDC2, ZBED8, ZBTB22

Column: 41537_2024_439_MOESM2_ESM.xlsx-Supplementary_Data_File_S8-Unnamed_1702
Genes (26): ADPGK, AMOTL2, CCHCR1, CEP55, DISP3, DUSP10, FEM1A, FHOD3, ITGA2B, ITPR1, JAM2, KYAT3, LRRC23, MGP, NINL, PASK, PBDC1, PCDH17, PER3, PLXNC1, RECQL4, RTKN, SH3RF3, TMA7, ZIC3, ZNF703

Column: 41537_2024_439_MOESM2_ESM.xlsx-Supplementary_Data_File_S8-Unnamed_1703
Genes (28): ADCY5, APLP1, ARX, BPIFB1, BTBD9, CA12, CCDC78, CDCA5, CDK3, CRYGS, CYP26A1, DISP3, DUSP4, FAM229A, GCA, GPC3, HMGXB3, HNRNPF, ITGB3BP, LIFR, NES, PCED1A, PLOD2, SLC35F2, TCAF1, THNSL2, TMEM268, ZNF708

Column: 41537_2024_439_MOESM2_ESM.xlsx-Supplementary_Data_File_S8-Unnamed_1704
Genes (25): ACHE, ANAPC15, C3orf70, CCDC85B, CDK5RAP3, COL3A1, DDHD1, ENTREP1, EPHA7, FRMD5, HSPB6, KDM5D, L3MBTL1, LRWD1, MALSU1, NDP, NPIPB15, PPP4R3B, PSMB5, REC8, SLC18B1, SLC71A2, SLC7A1, SSX2IP, TMEM268

Column: 41537_2024_439_MOESM2_ESM.xlsx-Supplementary_Data_File_S8-Unnamed_1705
Genes (26): ARHGAP39, CAV1, CYP4V2, ENTREP1, FAM209A, FNDC4, GFPT2, HAGHL, HNRNPCL1, JADE2, MIGA2, NECAB2, NELFA, PHLDA1, PIP4P1, PLCB2, PRELID3B, PRICKLE4, PRRT3, PSMB6, RGCC, SALL2, SNRNP70, TAMALIN, TMEM97, ZC2HC1A

Column: 41537_2024_439_MOESM2_ESM.xlsx-Supplementary_Data_File_S8-Unnamed_1706
Genes (26): AP2M1, ASB16, CA4, CADM1, CCNF, CERT1, CGNL1, EEF2KMT, ELFN2, GPAT4, INIP, KCNQ2, KMT5B, MEX3D, MSI1, OBI1, OTUD6B, PALD1, PBDC1, PDGFC, PIK3R3, RGS20, RMC1, SGCE, TTBK1, TTLL7

Column: 41537_2024_439_MOESM2_ESM.xlsx-Supplementary_Data_File_S8-Unnamed_1707
Genes (27): ADCY5, AKT2, ANAPC15, ANGPTL4, ATP8A2, CFAP97, CLIC5, CTAGE15, DENND6B, DPF1, DUSP14, DXO, EBF1, EID2B, FERMT2, FSD1L, LDLRAD4, MARK1, NES, OLR1, PAEP, PLCD3, PTGFRN, RASGRP2, RLIG1, SNX6, TRMT10C

Column: 41537_2024_439_MOESM2_ESM.xlsx-Supplementary_Data_File_S8-Unnamed_1708
Genes (28): APC, ARL4D, CABLES1, CALB2, CASTOR1, CHGA, CIT, CXCR4, DGAT2, ELN, EPHA3, FAM217B, IFT172, LDLRAP1, LIX1, MIGA2, MXD3, NDOR1, RAVER1, SGF29, SLC38A3, SMOC1, SPOUT1, TIMM10B, TLNRD1, TMA7, TRO, TRPV5

Column: 41537_2024_439_MOESM2_ESM.xlsx-Supplementary_Data_File_S8-Unnamed_1710
Genes (30): AFAP1L2, C11orf96, COA7, CPTP, FABP5, FEM1A, FERMT2, FSCN3, GP1BA, GTF2A2, GUCY1B1, HIGD1B, HSD17B6, INTS14, KANSL1, KIAA0408, KRI1, NFIB, NSMCE3, NYAP1, PFDN4, RTL5, RTL8B, SH3PXD2B, SLC25A33, SMIM20, SNX7, TRMT10C, VSTM2A, WDR11

Column: 41537_2024_439_MOESM2_ESM.xlsx-Supplementary_Data_File_S8-Unnamed_1711
Genes (29): AMER2, AREL1, BCAR1, C2orf15, CAMSAP3, CCDC175, CTTNBP2NL, ELAVL4, FUCA1, GP5, HOMER3, KIAA1549L, LIMS2, MOBP, MRGBP, MYH14, NHSL3, ONECUT1, PDZD2, RALYL, RASL12, SGF29, SNRPD2, SOX13, SPNS2, SPTBN4, TMC2, TMEM47, TUBB3

Column: 41537_2024_439_MOESM2_ESM.xlsx-Supplementary_Data_File_S8-Unnamed_1712
Genes (29): AFDN, ANKRD65, ASTN2, ATG101, CHIC2, CNOT9, COA6, COL5A2, CRACD, EDNRB, HJURP, LDB2, MRGBP, NES, NTNG2, NXPH3, PCSK2, PTGFRN, RGN, RPS6KB2, SELPLG, SGTB, SLC1A1, ST18, TIAL1, TLN2, TTC28, WBP1L, ZNF213

Column: 41537_2024_439_MOESM2_ESM.xlsx-Supplementary_Data_File_S8-Unnamed_1713
Genes (23): AP1M1, ASCL1, CIMIP2A, CYP2D6, FSCN3, GAREM2, GPR37, HEG1, HNRNPR, IFIT1, IGSF9, ISYNA1, ITPR1, KCNAB1, LIMCH1, LIMS2, PLPP7, RBP1, SEC31B, STX6, TLN2, YAP1, ZFYVE9

Column: 41537_2024_439_MOESM2_ESM.xlsx-Supplementary_Data_File_S8-Unnamed_1714
Genes (24): BBOX1, CA12, CBR3, CDK9, CFAP97, ELOVL2, FAM234A, GAR1, GATD1, GPR161, GPR39, HEY1, IGF2BP3, ITPR1, LMO7, MON1A, OGDHL, RAB3B, SDHAF4, SGF29, SMIM7, SNX17, STOX1, TULP4

Column: 41537_2024_439_MOESM2_ESM.xlsx-Supplementary_Data_File_S8-Unnamed_1715
Genes (29): ALPL, AP1M2, AP5Z1, ASRGL1, ATP6V1C2, BCAR1, CARMIL2, CCNL2, CDS1, DRC5, FGF3, GPR176, GPSM1, KNOP1, LRRFIP2, LYSET, MCM10, NDP, NOP9, NT5M, PORCN, PPP4R3B, SMIM15, TEKT4, TMEM145, TMEM245, TRIP13, TTC7A, WASHC5

Column: 41537_2024_439_MOESM2_ESM.xlsx-Supplementary_Data_File_S8-Unnamed_1717
Genes (26): ANAPC15, APOC2, ARL4C, CFAP126, DDX1, DRP2, EMC8, FAM149A, GADD45G, GNB3, HDAC11, HIGD1B, KCNIP1, LMAN2L, NECTIN1, NME7, NR1D1, RAB9B, REC8, RTL5, SDS, SMIM14, THBS2, TMEM97, TOX2, WDR73

Column: 41537_2024_439_MOESM2_ESM.xlsx-Supplementary_Data_File_S8-Unnamed_1719
Genes (22): ANAPC15, ARHGAP44, CLEC3B, EFCAB14, FAM229B, FNDC5, FOXO6, FRS3, GATB, HDAC11, INSR, KRTAP5-1, LAT, NIT2, PLEKHH1, PPP1R35, RILPL2, RPS3A, SGSM1, THSD7A, ZBTB48, ZC2HC1A

Column: 41537_2024_439_MOESM2_ESM.xlsx-Supplementary_Data_File_S8-Unnamed_1720
Genes (29): APOC1, ASIC3, AUNIP, BORCS7, CMTR1, CNKSR1, ENTPD3, FGF11, GAREM1, IGF2, ITIH5, LRRN1, MARK1, NKAPD1, P3H3, PRICKLE4, PRR19, PTDSS1, RAB34, RELL2, RNF24, SLC27A6, SLC35F3, SPIRE1, ST3GAL5, TCF12, TCF20, TUNAR, VIPAS39

Column: 41537_2024_439_MOESM2_ESM.xlsx-Supplementary_Data_File_S8-Unnamed_1721
Genes (23): APOA2, BMP7, CKMT1B, CPTP, HDAC11, HNRNPA1L2, KIFBP, MARF1, NFIB, NOL3, NPIPA1, OS9, PDGFRB, RTKN, SEMA6C, SHROOM1, SLC41A1, SMIM15, SORCS2, SPACA9, TLN2, TMEFF2, TSSK3

Column: 41537_2024_439_MOESM2_ESM.xlsx-Supplementary_Data_File_S8-Unnamed_1722
Genes (26): APOD, ATP5MF, BORCS7, BSN, CCN1, CMBL, DTX4, E2F8, FARP1, FOCAD, GINM1, JUP, KLF15, LHFPL3, MDM4, MXD3, NECTIN2, NUAK2, PLPBP, RPS6KA1, SPATA2L, SPRN, TAC1, VPS35, WBP1L, ZPR1

Column: 41537_2024_439_MOESM2_ESM.xlsx-Supplementary_Data_File_S8-Unnamed_1723
Genes (31): ADHFE1, AREL1, BACH2, BAG5, CACNB1, CATSPERT, CBARP, CDC45, CEP15, CHRDL1, COA6, DCHS1, GARIN5A, KANSL2, KCTD7, KLHL32, MTFR1L, MTREX, NCOA6, PABPC1L, PDE4B, PRSS53, RFC5, SLC1A1, SYTL5, TMEM97, TRAF3, UAP1L1, UBE2T, ZBED8, ZNF251

Column: 41537_2024_439_MOESM2_ESM.xlsx-Supplementary_Data_File_S8-Unnamed_1724
Genes (25): ADGRB3, AFDN, ATG16L1, BTG3, CCDC88A, CCSAP, CMTR1, E2F2, FAAP20, FAM131C, FN1, GAL3ST3, KIT, LFNG, LIN52, LNPK, MEX3B, PEX5, PPP2R2D, SERPINA3, SLC4A4, SRRT, WSB1, XRCC5, ZSWIM8

Column: 41537_2024_439_MOESM2_ESM.xlsx-Supplementary_Data_File_S8-Unnamed_1725
Genes (28): ADIRF, ANGPTL8, APOLD1, BTG3, CA4, CACNA2D1, FOLH1, HMGXB3, KNL1, KRT35, MACIR, MYO19, NIPSNAP2, PIP4P2, PLPBP, PSMC3IP, PTPRF, RBM14, RPP25L, SDHAF4, SIRT6, SLCO1C1, SMIM15, SMOC1, TBL3, TFAM, THUMPD2, TLN2

Column: 41537_2024_439_MOESM2_ESM.xlsx-Supplementary_Data_File_S8-Unnamed_1726
Genes (26): ASIC1, CMTR1, FBXO32, FOXO6, FZD1, GAREM1, IGFBP4, KIAA1549, MIMS2, MTFR1L, NAPRT, NAT9, NPIPA1, POLR1H, RAB3B, RASL11B, SLC2A11, SLC35F2, SORL1, TFB2M, TMEM97, TTBK1, TTC28, VARS1, ZBTB22, ZBTB25

Column: 41537_2024_439_MOESM2_ESM.xlsx-Supplementary_Data_File_S8-Unnamed_1727
Genes (27): ADPGK, AMPD3, C17orf100, CACUL1, DLX6, FSCN3, GAD2, GATM, GLRX3, HNRNPLL, KAZN, LINGO1, MT1F, NCBP3, OSGEP, PAMR1, PCSK2, PDGFRB, PKD2, POLR1H, PRUNE1, RAMP3, SEMA3A, SEMA6C, TBL3, TDRP, TMEM41B

Column: 41537_2024_439_MOESM2_ESM.xlsx-Supplementary_Data_File_S8-Unnamed_1728
Genes (26): CCDC33, DIAPH1, DOK5, ELFN2, GALNT17, IZUMO4, KCNIP3, LAMP5, LRWD1, MEX3D, NCOR2, PGAP4, PPFIA2, PRUNE1, QPCT, RASSF7, RTCA, RTL5, SEMA3C, SLC46A1, SNX21, SYT17, TCAF1, TREH, TSSK6, UBE2L6

Column: 41537_2024_439_MOESM2_ESM.xlsx-Supplementary_Data_File_S8-Unnamed_1729
Genes (28): ABRACL, ARFIP2, BCAM, C4A, CCDC86, CCNB2, CDC25A, DLG5, DPP10, EXPH5, GARIN5A, HACE1, HGFAC, KCNH2, LRFN3, MARF1, MXD3, PPP1R3C, PRELID3B, RAB11FIP5, RAB23, RAB33A, RITA1, RPL39L, SDCBP2, SPATC1L, TCF20, TTLL1

Column: 41537_2024_439_MOESM2_ESM.xlsx-Supplementary_Data_File_S8-Unnamed_1730
Genes (24): ALDH1B1, CACNA2D1, CLK1, CMTR1, DTX1, EIPR1, ERMP1, GABRB3, HAX1, HECTD4, HNRNPH1, IDNK, IL34, KCNIP3, MGAT5, MVB12B, NPIPA1, PCSK2, PLPP1, TMEM47, TULP4, WDCP, ZNF655, ZNF841

Column: 41537_2024_439_MOESM2_ESM.xlsx-Supplementary_Data_File_S8-Unnamed_1731
Genes (27): ADGRL3, AMOT, AREL1, ARGLU1, AXIN2, CAMSAP3, COL4A1, CSNK1E, DAO, DGCR6, FABP3, FGF11, GSE1, GUF1, IGSF9, KLHL26, LDLRAD4, MAGI2, NCBP1, PDGFRB, PPP4R3B, RAMP3, ST8SIA3, TMEM86B, TTC28, ZFYVE9, ZNF250

Column: 41537_2024_439_MOESM2_ESM.xlsx-Supplementary_Data_File_S8-Unnamed_1732
Genes (29): ACKR3, APOLD1, AREL1, CLEC3B, DLG3, FGF11, IL17RD, JADE2, KCTD13, MPDZ, NEU4, PAK6, PDGFRA, PNISR, PPP2R5A, PYCR3, RAE1, RCAN1, SIK1, SLCO5A1, SMIM14, SNRPA1, SPACA9, SPOUT1, STEAP2, TANC2, THBS4, TMEM245, ZNF213

Column: 41537_2024_439_MOESM2_ESM.xlsx-Supplementary_Data_File_S8-Unnamed_1733
Genes (28): BCL11A, COA6, CPTP, DLGAP3, FAM167A, FAM53B, HDHD5, ICE1, LRATD1, LZTS2, MICALL2, MON1A, MPC1, MPST, NQO1, OFD1, PLTP, PPP4R3B, PPP4R4, PURB, RASAL1, RMC1, RWDD3, SLC35F2, TLN2, TMEM268, TMEM65, TMEM81

Column: 41537_2024_439_MOESM2_ESM.xlsx-Supplementary_Data_File_S8-Unnamed_1735
Genes (26): AK4, AP1S2, AXIN2, CACNA1H, CAVIN1, CCND2, COPS9, EMC8, FAAP20, FDX2, FNDC10, GUCD1, HLA-B, HLA-DQA1, HSPB6, INTS11, KLHL42, MST1R, PIP4P1, PRELID3B, RGS12, RHBDD3, SLC15A2, SORCS2, TLN2, WFDC1

Column: 41537_2024_439_MOESM2_ESM.xlsx-Supplementary_Data_File_S8-Unnamed_1736
Genes (28): ABHD17B, ACACB, ACE, AMER2, BTG3, CA4, CMTM5, COA7, COL26A1, CPEB2, FZD8, KCNQ3, MEX3D, MYH14, NHSL3, POMGNT2, PTPRA, RBP1, SLC25A33, SLX4, TBPL1, TFAP2C, TGM1, TMED3, TROAP, UBE2T, ZFHX4, ZFP36L1

Column: 41537_2024_439_MOESM2_ESM.xlsx-Supplementary_Data_File_S8-Unnamed_1737
Genes (26): ADGRF5, AGFG2, ALDH1B1, DLL1, FAM234A, FZD3, GNG4, GTSE1, HLA-E, KCNAB1, KIAA1549, LRRC75B, MFAP3L, MRGBP, PBDC1, POPDC2, PRTFDC1, RGL1, RGMB, RMC1, RTCA, SLC41A1, SMCP, TMEM74B, WNK2, ZBTB22

Column: 41537_2024_439_MOESM2_ESM.xlsx-Supplementary_Data_File_S8-Unnamed_1738
Genes (30): ADGRB3, BID, CBLN4, CDH11, CIDEB, CPEB2, ESR2, FHOD3, FKBP10, FLAD1, FOCAD, GLT1D1, HECTD4, IFT140, IZUMO4, KCNA3, KLHL42, LDB2, LNX1, LRWD1, MAGI2, MVB12B, PIGZ, PPP1R1A, RABL6, SREK1, SRGAP1, TOX, TTC9, ZSWIM5

Column: 41537_2024_439_MOESM2_ESM.xlsx-Supplementary_Data_File_S8-Unnamed_1739
Genes (25): AMDHD2, ANKHD1, C3orf70, DMAC1, DUSP14, EDNRB, FAM50B, FMN2, GPAT4, H2BC12, IFITM10, IL34, LDLRAD3, LRRC8B, MAP2K4, NELFA, NEXMIF, NFATC3, NID1, PLCH2, PLEKHM1, RTL5, SLC27A3, SLC6A12, ZNF462

Column: 41537_2024_439_MOESM2_ESM.xlsx-Supplementary_Data_File_S8-Unnamed_1740
Genes (25): AFDN, ANKHD1-EIF4EBP3, BGLAP, C1QTNF1, CSNK1G2, CTPS1, DNPH1, ELOVL4, FBXO28, GPR83, INAFM1, NOA1, NUDT10, PPM1J, RASD2, RHNO1, RNF112, TANC2, TEPSIN, TIMM22, TRAF4, TTR, USP54, WFDC2, ZC2HC1A

Column: 41537_2024_439_MOESM2_ESM.xlsx-Supplementary_Data_File_S8-Unnamed_1743
Genes (22): AK4, CASQ1, CHD7, DNM1, EDN1, FAM124B, FEM1A, GADD45G, GALNT9, GUCY1B1, IFT22, KANK1, MEX3B, PSAT1, RPRM, RYK, SHROOM1, SLC35F2, TLNRD1, VPS37D, ZCCHC3, ZSWIM7

Column: 41537_2024_439_MOESM2_ESM.xlsx-Supplementary_Data_File_S8-Unnamed_1744
Genes (23): BAG5, CACNA1A, CDH20, EFCAB14, EMX2, FHOD1, JCAD, LILRB1, MRFAP1L1, MRGBP, MTERF2, MYRF, NME8, PLPPR4, POU2F1, PPP4R3A, SACK1D, SLC35F6, SLC6A9, SPNS2, SRGAP3, TDRP, WNK2

Column: 41537_2024_439_MOESM2_ESM.xlsx-Supplementary_Data_File_S8-Unnamed_1745
Genes (25): AMER3, AMY2B, ARNT, ATG101, BRINP3, CELF6, DTX1, FLRT3, FRZB, GPRIN2, HERC2, INAFM1, MARF1, NME5, PIP4P1, PLPBP, PRKCE, PWWP2B, RNF41, RPS26, TDRP, TMEM245, TRPC1, TTLL1, ZNF213

Column: 41537_2024_439_MOESM2_ESM.xlsx-Supplementary_Data_File_S8-Unnamed_1746
Genes (25): ALDH7A1, CALR, COL11A1, CPTP, DLG3, DNM3, DTD2, FAM217B, GALT, HSPB6, INKA2, MPC1, NOTCH3, PALLD, PASK, PIP4P2, PITPNM3, PRUNE1, RAVER1, SLCO1A2, SRD5A1, TRADD, TRIM36, TRMT10B, UTP11

Column: 41537_2024_439_MOESM2_ESM.xlsx-Supplementary_Data_File_S8-Unnamed_1747
Genes (22): ABCB1, AFF3, AKAP8, ATF7IP, BBS10, BCAT1, CCDC152, FEM1A, FKBP6, FNDC10, GALNT17, GPAT4, GSG1L, HOMER1, IL27RA, KLHL42, LTBP1, MYRF, PLA2G4C, PRKCB, SRRM4, TBL3

Column: 41537_2024_439_MOESM2_ESM.xlsx-Supplementary_Data_File_S8-Unnamed_1748
Genes (26): AIF1, ARMC7, BST2, CCNQ, COA6, DNM2, ELP2, FABP6, FANCA, FZD1, HCN3, KANSL2, KCNIP1, KCNIP2, KLHL42, MGAT5, NUAK1, PBDC1, PCDH10, PDE9A, PKMYT1, REC8, RIPOR2, SOD3, WHRN, ZNF106

Column: 41537_2024_439_MOESM2_ESM.xlsx-Supplementary_Data_File_S8-Unnamed_1750
Genes (27): ACTR6, ARHGAP45, CDS1, CMBL, COA4, DUSP14, EFCAB14, EHD2, ELP1, FBLN1, FNBP4, FNDC4, GLT1D1, GUCD1, LDLRAD4, NIFK, PIP4P2, PORCN, RARRES2, S100A1, SGF29, SHPRH, TTC31, TULP4, VPS50, WASL, ZNF467

Column: 41537_2024_439_MOESM2_ESM.xlsx-Supplementary_Data_File_S8-Unnamed_1751
Genes (27): AAR2, ACY1, CDK7, CNOT11, DIP2C, EFS, EPHA7, FMNL1, HECTD4, HSPB7, IL12RB1, JAG2, KLHL2, LRRC56, PHKA1, PRUNE1, PSMB8, RAB11FIP5, SAMD4A, TRIM69, USB1, VEPH1, VIPAS39, VIRMA, ZNF251, ZNF532, ZNF589
